Paper: PMC9808784
Gene lists read by software from the paper's tables and supplementary files (Rummagene). Names were converted to human gene symbols, whatever the organism studied; row order is not kept.

Column: Table_1.docx-0-Gene
Caption: all patients had a sequence variant that was assessed as pathogenic or likely pathogenic (**Supplementary Table 1**)  Click here for additional data file
Genes (5): TGFBR1, TGFB2, TGFBR2, SMAD3, ACTA2
